Paper: PMC6535139
Gene lists read by software from the paper's tables and supplementary files (Rummagene). Names were converted to human gene symbols, whatever the organism studied; row order is not kept.

Column: v1.xml-Table_2-Gene_s
Genes (32): MAS1L, GIMAP7, CYTIP, SHANK3, EPB41L4A, CFAP45, GOLIM4, ZBTB38, PROM1, HOXD12, C3AR1, ANKH, SIX6, SORCS2, ALX3, VOPP1, MYT1L, FCMR, NRXN1, ONECUT1, ARHGEF26, TLX3, SHOX2, MBP, TBX5, OPCML, CACNA1C, RASGEF1C, KREMEN1, DYNC1I1, TLR1, LIPC
